Paper: PMC9526673
Gene lists read by software from the paper's tables and supplementary files (Rummagene). Names were converted to human gene symbols, whatever the organism studied; row order is not kept.

Column: ECAM2022-2322417.nxml--Symbol
Caption: which indicates that they play important roles in this interaction network (degree ≥ 4) (**Table 3**)  Top 10 high-degree targets in the networkPTGS2PTGS1NOS2SLC6A3HTR3APPARGMAPK14RELAMMP9MMP2
Genes (10): RELA, HTR3A, SLC6A3, NOS2, MMP9, MMP2, PTGS1, MAPK14, PTGS2, PPARG
